Source: Rummagene, which extracts columns of genes from supplementary tables. Genes are given as human symbols even where the study used another organism, and not in the table's order.

Genes (11): CD9 CD81 ADAM10 CD63 CD44 ADAM17 GOLGA2 TSG101 PECAM1 CD24 NCAM1
Column: NIHMS1796214-supplement-Table_S3.docx-0-Unnamed_0
Caption: selected examples (nonexhaustive) of other proteins and the techniques used to detect them, see **Table S3**

Paper: PMC9045013
